Paper: PMC12842147
Source: Rummagene, which extracts columns of genes from supplementary tables. Genes are given as human symbols even where the study used another organism, and not in the table's order.

Column: jcdd-13-00023.nxml-Table_1-Gene_Symbol
Genes (19): PDE10A, PDE1A, PDE1B, PDE1C, PDE2A, PDE3A, PDE3B, PDE4A, PDE4B, PDE5A, PDE6A, PDE6B, PDE6C, PDE6D, PDE7A, PDE7B, PDE8A, PDE8B, PDE9A
